Paper: PMC5732547
Gene lists read by software from the paper's tables and supplementary files (Rummagene). Names were converted to human gene symbols, whatever the organism studied; row order is not kept.

Column: copd-12-3557.nxml--LAMA
Caption: damaged-gene scores were included together to build the final prediction models for treatment response (**Table 6**)  Linear regression models for predicting FEV1 changes after LABA and LAMA, using clinical traits, gene expressions, and damaged-gene scoresp-valueCAT scoreBDRC1orf115KIAA1618PRKXRHOQFBN3FDFT1ZBED6
Genes (7): FDFT1 C1orf115 ZBED6 RNF213 RHOQ FBN3 PRKX

Column: copd-12-3557.nxml--Unnamed_0
Genes (7): SPTBN5 SKP2 SCN10A CLN8 FNBP4 PCSK5 EPG5
